Paper: PMC6059698
Source: Rummagene, which extracts columns of genes from supplementary tables. Genes are given as human symbols even where the study used another organism, and not in the table's order.

Column: mmr-18-01-0695.nxml--Gene
Caption: there were 15 feature genes. Basic information on these 15 genes is provided in **Table III**  15 feature genes and related DE-microRNAsDACH2DPP6GALNT13GRIA4GRM7HECW1HTR1DKLK10SH2D6STRA6TRHDETRPC5TRPM3VTCN1ZCCHC16
Genes (15): DACH2, DPP6, GALNT13, GRIA4, GRM7, HECW1, HTR1D, KLK10, RTL4, SH2D6, STRA6, TRHDE, TRPC5, TRPM3, VTCN1
